Source: Rummagene, which extracts columns of genes from supplementary tables. Genes are given as human symbols even where the study used another organism, and not in the table's order.

Genes (158): ACAP1, ACTG1, ADD2, AHNAK, AKR1C2, AKR1C3, ALDH1A1, APOE, ARAP3, ARF1, ARID1B, ASNS, ATP5F1B, ATXN2L, BFAR, BRK1, C3orf38, C5orf24, CALHM2, CCDC9, CCT4, CD99, CIB1, CLASP2, CLEC11A, CLTB, CLYBL, CNOT1, CNPY3, COCH, COPE, CRYGS, CSDE1, CYREN, DGKD, DNAJC9, DTL, DXO, EEF1A1, EEF2, EIF3D, ENO1, ETFA, EVPL, FASTKD4, FBL, FBRSL1, FBXO30, FGG, FIBP, FLNA, FMNL2, GABPB2, GCN1, GIPR, GRIK4, GTF2E1, HBB, HEATR5A, HNRNPA0, HSPA1B, HSPA4, HSPA9, HUWE1, IARS1, IDH1, IDH3B, IGSF9B, KNSTRN, KRT18, KRT19, KRT8, KTN1, LAMA5, LETM1, LMTK3, LONP2, LSS, LYG1, LYPLA1, MAP4, MIB1, MIDN, MLH3, MRPS25, NADK, NCAPG2, NCOR2, NFAT5, NOP9, NT5DC2, NUCLEOLIN, NUDC, NUP214, OSBPL10, PAN2, PDE4DIP, PFN1, PFN2, PHKA2, PKM, PLAU, PLIN4, PLXNB2, POF1B, PRDX3, PREB, PRKDC, PRPF40A, PSMC6, PSPH, PYCR1, RNF10, RNF8, RPL3, RPLP2, RPN1, RPS6, RUVBL1, S100A2, SCD, SCRIB, SEMA4C, SEPHS1, SFMBT1, SH2D6, SHARPIN, SMC1A, SP1, SPOCK1, SPTAN1, STARD10, STARD9, TBC1D3H, TBC1D8, TECPR2, TIA1, TIGD4, TKT, TLN1, TMED2, TNPO3, TP53I11, TPM3, TRIP12, TRPM6, TUBA1B, TUBB2A, TXNL4A, U2AF2, UBB, UBC, USP9X, VRK1, WASHC5, WBP11, YTHDC1, ZNF335
Column: pr5b00817_si_002.xlsx-TableS8-Unnamed_2
Caption: pr5b00817_si_002.xlsx

Genes (169): ACAP1, ACTG1, ACYP1, ADD2, AHNAK, AKR1C2, AKR1C3, AKR1C4, ALDH1A1, AP3B2, APOE, ARAP3, ARF1, ATP5F1B, ATXN2L, AVL9, BCAS1, BET1L, BFAR, BOK, BRK1, C3orf38, C5orf24, CALHM2, CCDC124, CCT4, CD99, CIB1, CLASP2, CLEC11A, CLPX, CLTB, CLYBL, CNOT1, CNPY3, COCH, COPE, CSDE1, DEAF1, DGKD, DNAJC9, DTL, DXO, EEF1A1, EEF2, EIF3D, ENO1, EVPL, FASTKD4, FBXO30, FGG, FLNA, GABPB2, GCN1, GIPR, GNB1, GTF2E1, HBG1, HEATR5A, HNRNPA0, HSPA1B, HSPA4, HSPA9, HUWE1, IARS1, IDH1, IDH3B, KNSTRN, KRT18, KRT19, KRT8, KTN1, LAPTM4B, LARP1B, LETM1, LYPLA1, MAP4, MBNL3, MBP, MIB1, MIDN, NCAPG2, NEBL, NFAT5, NFATC2IP, NHP2, NOP9, NQO1, NSUN2, NT5DC2, NUCLEOLIN, NUDC, NUP214, OSBPL10, PAN2, PDE4D, PDE4DIP, PFN1, PFN2, PHKA2, PKM, PLAU, POF1B, PPP2R3B, PRDX3, PREB, PRKDC, PRPF40A, PSMC6, PSPH, PYCR1, RNF10, RNF212, RNF8, RPL3, RPLP2, RPN1, RPS6, RPS6KA3, RUVBL1, S100A2, SAR1A, SCAP, SCD, SDF2, SEMA4C, SEPHS1, SFMBT1, SH2B3, SH2D6, SHANK2, SHARPIN, SMC1A, SP1, SPOCK1, SPTAN1, STAP2, STARD10, STARD9, TBC1D3H, TECPR2, THSD4, TIA1, TIGD4, TKT, TLN1, TMED2, TNKS2, TNPO3, TNS3, TP53I11, TPM3, TRIP12, TUBA1A, TUBA1B, TUBB2B, TXNDC9, TXNL4A, U2AF2, UBA1, UBB, UBC, VCP, VRK1, WASHC5, WBP11, YTHDC1, ZFPM1, ZNF335
Column: pr5b00817_si_002.xlsx-TableS8-Unnamed_5
Caption: pr5b00817_si_002.xlsx

Paper: PMC4779408
